Paper: PMC11843334
Gene lists read by software from the paper's tables and supplementary files (Rummagene). Names were converted to human gene symbols, whatever the organism studied; row order is not kept.

Column: bg4c00085_si_001.pdf-0-Markers
Genes (7): CD14, CD19, CD4, CD8A, ITGAM, ITGAX, NCAM1
